Paper: PMC12076812
Gene lists read by software from the paper's tables and supplementary files (Rummagene). Names were converted to human gene symbols, whatever the organism studied; row order is not kept.

Column: 40164_2025_663_MOESM2_ESM.xlsx-Supp_table_6-Supplementary_Table_6_Full_gene_list_of_the_Fusioncapture_panel
Genes (42): ABI1 ABL1 ABL2 ACSL6 ADCY9 AFF1 AFF3 AFF4 AKT3 ARHGAP26 ARHGEF12 ARID1A ARNT ASXL1 ASXL2 ATF1 ATF7IP ATG5 ATIC AUTS2 BAALC BCL10 BCL11A BCL11B BCL3 BCL6 BCL7A BCL9 BCOR BIRC3 BLNK BMF BTG1 BTK CAMTA1 CARS1 CBFA2T3 CBFB CBL CCNB3 CCND1 CCND2

Column: 40164_2025_663_MOESM2_ESM.xlsx-Supp_table_6-Unnamed_1
Genes (48): CCND3 CD22 CD274 CD28 CD79B CDK6 CDKN2A CDX2 CEBPA CEBPE CEP85L CHD1 CHIC2 CHN1 CHST11 CIC CIITA CLP1 CLTC CLTCL1 CNTRL COL1A1 CREB1 CREB3L1 CREB3L2 CREBBP CRLF2 CSF1 CSF1R CSF3R CTCF CTLA4 CTNNB1 CUX1 DAZAP1 DDIT3 DDX10 DDX6 DEK DENND3 DGKH DNMT3A DUSP22 DUX4 EBF1 EIF2B1 EIF4A2 ELF4

Column: 40164_2025_663_MOESM2_ESM.xlsx-Supp_table_6-Unnamed_2
Genes (43): CEP43 ELL ELMO1 ELN EMC7 EML4 ENTPD1 EP300 EPOR EPS15 ERBB2 ERG ETS1 ETV1 FBN3 FBRSL1 FBXW2 FBXW7 FCGR2B FCRL4 FER FEV FIP1L1 FLI1 FLT3 FLT3LG FNBP1 FOXO1 FOXO3 FOXO4 FOXP1 FSTL3 FUS FUT8 GAS7 GATA2 GLI1 GLIS2 GMPS GPHN GPI HAVCR2 HERPUD1

Column: 40164_2025_663_MOESM2_ESM.xlsx-Supp_table_6-Unnamed_3
Genes (48): H4C9 HEY1 HIP1 HLF HMGA1 HMGA2 HNRNPUL1 HOXA10 HOXA11 HOXA13 HOXA3 HOXA9 HOXC11 HOXC13 HOXD11 HOXD13 HSP90AA1 HSP90AB1 IKZF1 IKZF3 IL16 IL21R IL2RB IL3 IQGAP2 IRF4 IRS4 ITK ITPKB JAK1 JAK2 JAK3 JAZF1 KAT6A KDM2B KDM5A KDM6A KDSR KIF5B KLK11 KMT2D KRAS LASP1 LCK LCP1 LMO1 LMO2 LPP

Column: 40164_2025_663_MOESM2_ESM.xlsx-Supp_table_6-Unnamed_4
Genes (43): AFDN IRAG2 LYL1 MAF MAFB MALT1 MAP2K4 MBNL1 MECOM MEF2D METRNL MLF1 MLLT1 MLLT10 MLLT11 MLLT3 MLLT6 MME MN1 MNX1 MRTFA MSI2 MSN MTCP1 MUC1 MYH11 MYH9 NACA NBEA NCOA2 NDRG1 NEK6 NF1 NF2 NFKB2 NIN NKX2-1 NONO NOTCH1 NPM1 NR4A3 NRAS NSD1

Column: 40164_2025_663_MOESM2_ESM.xlsx-Supp_table_6-Unnamed_5
Genes (45): NSD2 NUMA1 NUP214 NUP98 NUTM2A OLIG2 OMD P2RY8 PAFAH1B2 PAX3 PAX5 PAX7 PBX1 PCM1 PCSK7 PDCD1 PDCD1LG2 PDE4DIP PDGFB PDGFRB PER1 PHF1 PICALM PIM1 PIM3 PLAG1 PML POU2AF1 PPFIBP1 PPP1CB PRDM1 PRDM16 PRRC1 PRRX1 PSIP1 PSMB2 PSMB4 PTCH1 PTK2B PTK7 PTPN1 PUM1 RAB7A RABEP1 RAD51B

Column: 40164_2025_663_MOESM2_ESM.xlsx-Supp_table_6-Unnamed_6
Genes (46): RALGDS RANBP2 RAP1GDS1 RB1 RBM15 RCSD1 REEP5 RHOH RNF213 RPL22 RPN1 RUNX1 RUNX1T1 RUNX2 SEC31A SEPTIN5 SEPTIN6 SEPTIN9 SERPINA9 SET SETBP1 SF3B1 SH3BP5 SH3GL1 SKI SLAMF7 SLC1A2 SNRPD3 SNX29 SPI1 SQSTM1 SRSF3 SS18 SS18L1 SSBP2 SSX1 SSX2 SSX4 STAG2 STAT5B STAT6 STIL STRN3 SYK TAF15 TAL1

Column: 40164_2025_663_MOESM2_ESM.xlsx-Supp_table_6-Unnamed_7
Genes (44): NSD3 TAL2 TBL1XR1 TCF12 TCF3 TCF7 TCL1A TEC TET1 TFE3 TFG TFPT TFRC TLX1 TLX3 TNFRSF11A TNIP1 TOP1 TP53 TP63 TPM3 TPM4 TPR TRIM24 TRIM27 TRIP11 TTL TYK2 USP6 VCP VPS29 WT1 WWTR1 XIAP YPEL5 YWHAE ZAP70 ZBTB16 ZCCHC7 ZEB2 ZFAND3 ZMYM2 ZNF384 ZNF521

Column: 40164_2025_663_MOESM2_ESM.xlsx-Supp_table_7-Supplementary_Table_7_Full_gene_list_of_the_Onco_PanScan_panel
Genes (793): A2M ABCB4 ABL1 ABL2 ABRAXAS1 ACTL6A ACTL6B ACVR1 ACVR1B ACVR2A ADGRA2 ADGRB1 ADGRB2 ADGRB3 AGO2 AIP AKAP9 AKT1 AKT2 AKT3 ALB ALOX12B AMER1 ANGPT1 ANGPT2 ANKRD11 APC APCDD1 APOB AR ARAF ARFRP1 ARID1A ARID1B ARID2 ARID5B ASCL2 ASCL4 ASXL1 ASXL2 ATF1 ATIC ATM ATR ATRX AURKA AURKB AXIN1 AXIN2 AXL B2M B4GALT3 BABAM1 BACH1 BAK1 BAP1 BARD1 BBC3 BCL10 BCL2A1 BCL2L1 BCL2L11 BCL2L2 BCL6 BCOR BCORL1 BIRC3 BLM BMPR1A BRCA1 BRCA2 BRD4 BRD7 BRIP1 BTG1 BTG2 BTK BUB1B C1QA C1R C1S CALR CARD11 CARM1 CASP8 CBFB CBL CBLB CBR1 CCN6 CCND1 CCND2 CCND3 CCNE1 CCNQ CD22 CD274 CD276 CD70 CD74 CD79A CD79B CDC25C CDC42 CDC73 CDH1 CDH23 CDK12 CDK2 CDK4 CDK6 CDK8 CDKN1A CDKN1B CDKN1C CDKN2A CDKN2B CDKN2C CDX2 CEBPA CENPA CFH CFHR1 CFHR2 CFLAR CHD2 CHD4 CHD7 CHEK1 CHEK2 CHUK CIC COP1 CRBN CREBBP CRKL CRLF2 CROT CSDE1 CSF1R CSF3R CTCF CTLA4 CTNNA1 CTNNB1 CUL3 CUL4A CUL4B CXCR4 CYLD CYP17A1 CYSLTR2 DAPK1 DAXX DDB2 DDR1 DDR2 DDX3X DICER1 DIS3 DIS3L2 DNAJB1 DNMT1 DNMT3A DNMT3B DOT1L DPYD DROSHA DUSP4 DUSP6 E2F3 EDNRA EED EGFL7 EGR3 EIF1AX EIF4A2 EIF4E ELAC2 ELANE ELF3 ELOC EML4 EMSY EP300 EPAS1 EPCAM EPHA2 EPHA3 EPHA4 EPHA5 EPHA7 EPHB1 EPHB2 EPHB4 EPHB6 ERBB2 ERBB3 ERBB4 ERCC1 ERCC2 ERCC3 ERCC4 ERCC5 ERF ERG ERRFI1 ESR1 ETV1 EXT1 EXT2 EZH1 EZH2 EZR F8 FAM135B FANCA FANCB FANCC FANCD2 FANCE FANCF FANCG FANCI FANCL FANCM FAS FAT1 FAT3 FAT4 FBXW7 FCGR1A FCGR2A FCGR2B FCGR2C FCGR3A FCGR3B FGA FGF10 FGF12 FGF14 FGF19 FGF23 FGF3 FGF4 FGF6 FGF7 FGFR4 FH FHIT FLCN FLT1 FLT3 FLT4 FNTA FOXA1 FOXA2 FOXL2 FOXO1 FOXP1 FPGS FRK FUBP1 FYN FZR1 GAB2 GABRA6 GALNT12 GATA1 GATA2 GATA3 GATA4 GATA6 GDF1 GDF15 GEN1 GID4 GJB2 GLI1 GLI3 GNA11 GNA13 GNAQ GNAS GNRHR GPC3 GPR101 GPS2 GREM1 GRIN2A GRM3 GSK3B H1-2 H2BC5 H3-3A H3-3B H3-4 H3-5 H3C1 H3C10 H3C11 H3C12 H3C13 H3C14 H3C2 H3C3 H3C4 H3C6 H3C7 H3C8 HCK HDAC1 HDAC2 HDAC3 HDAC4 HDAC8 HDAC9 HES1 HGF HIF1A HLA-A HLA-B HLA-C HMBS HNF1A HNF4A HOXB13 HRAS HRH2 HSD17B3 HSD3B1 HSD3B2 HSP90AA1 HSPA4 HUWE1 ICOSLG ID3 IDH1 IDH2 IFNAR1 IFNAR2 IFNGR1 IFNGR2 IGF1 IGF1R IGF2 IGF2R IKBKB IKBKE IKZF1 IL10 IL6R IL6ST IL7R INHA INHBA INPP4A INPP4B INPPL1 INSR IRF2 IRF4 IRS1 IRS2 ITGB2 ITK JAK1 JAK2 JAK3 JUN KAT6A KDM5A KDM5C KDM6A KDR KEAP1 KEL KIF1B KIF5B KIT KLF4 KLF5 KLHL6 KMT2B KMT2C KMT2D KMT2E KMT5A KNSTRN KRAS LASP1 LATS1 LATS2 LCK LIMK1 LMO1 LRP1B LTK LYN LZTR1 MACF1 MAF MALT1 MAML1 MAP2K1 MAP2K2 MAP2K3 MAP2K4 MAP3K1 MAP3K13 MAP3K14 MAPK1 MAPK3 MAPK8 MAPK8IP1 MAPKAP1 MAX MC1R MCL1 MDC1 MDM2 MDM4 MECOM MED12 MEF2B MEN1 MERTK MGA MITF MKNK1 MLH1 MLH3 MPL MRE11 MS4A1 MSH2 MSH3 MSH4 MSH5 MSH6 MSI1 MSI2 MSR1 MST1 MST1R MTAP MTOR MTUS1 MUC1 MUTYH MYCL MYCN MYD88 MYH9 MYOD1 NAT1 NAT2 NBN NCOA3 NCOR1 NCOR2 NEGR1 NEK11 NF1 NF2 NFATC2 NFE2L1 NFE2L2 NFE2L3 NFKBIA NKX2-1 NKX3-1 NOTCH1 NOTCH3 NOTCH4 NPM1 NR3C1 NRAS NRG1 NRG3 NSD1 NSD2 NSD3 NT5C2 NTHL1 NUBPL NUF2 NUP93 NUTM1 P2RY8 PAK1 PAK3 PAK5 PALB2 PALLD PARP1 PARP2 PARP3 PARP4 PAX5 PBRM1 PCBP1 PDCD1 PDCD1LG2 PDE11A PDE4DIP PDGFRB PDK1 PDPK1 PGR PHF20L1 PHF6 PHOX2B PIK3C2B PIK3C2G PIK3C3 PIK3CA PIK3CB PIK3CD PIK3CG PIK3R1 PIK3R2 PIK3R3 PIM1 PLCG1 PLCG2 PLK1 PLK2 PMAIP1 PMS1 PMS2 PNRC1 POLD1 POLE POLH POT1 PPARG PPM1D PPP2R1A PPP2R2A PPP4R2 PPP6C PRDM1 PRDM14 PREX2 PRKAA1 PRKACA PRKACB PRKAR1A PRKCA PRKCB PRKCG PRKCI PRKD1 PRKDC PRKN PROKR2 PRSS1 PRSS8 PSMB1 PSMB2 PSMB5 PTCH1 PTCH2 PTEN PTK2 PTP4A1 PTP4A3 PTPN11 PTPN13 PTPRB PTPRD PTPRO PTPRS PTPRT QKI RAB35 RAC1 RAC2 RAD21 RAD50 RAD51 RAD51B RAD51C RAD51D RAD52 RAD54L RARB RARG RASA1 RB1 RBL1 RBM10 RECQL RECQL4 REL RELA RGPD3 RHBDF2 RHEB RHOA RICTOR RIT1 RNASEL RNF43 ROBO1 ROCK1 RPA1 RPL22 RPL5 RPS14 RPS6KA3 RPS6KA4 RPS6KB1 RPS6KB2 RPTOR RRAGC RRAS RRAS2 RSPO2 RTEL1 RUNX1 RUNX1T1 RUNX3 RXRA RXRB RXRG RYBP SBDS SDC4 SDHA SDHAF2 SDHB SDHC SDHD SEMA3A SEMA3E SERPINB3 SERPINB4 SESN1 SESN2 SESN3 SETBP1 SETD2 SF1 SF3B1 SGK1 SH2B3 SH2D1A SHOC2 SHQ1 SIX1 SLAMF7 SLC34A2 SLC4A1 SLIT2 SLX4 SMAD2 SMAD3 SMAD4 SMAD7 SMARCA1 SMARCA2 SMARCA4 SMARCAL1 SMARCB1 SMARCC1 SMARCC2 SMARCD1 SMARCE1 SMC1A SMC3 SMCHD1 SMO SMYD3 SNCAIP SOCS1 SOS1 SOX10 SOX17 SOX2 SOX9 SPEN SPOP SPRED1 SPRY4 SPTA1 SRC SRCAP SRD5A2 SRSF2 SSTR2 STAG2 STAT1 STAT2 STAT3 STAT4 STAT5A STAT5B STAT6 STK11 STK40 SUFU SUZ12 SYK TACC3 TAF1 TAP1 TAP2 TBL1XR1 TBX3 TCF12 TCF3 TCF7L2 TEK TENT5C TERT TET1 TET2 TFG TGFBR1 TGFBR2 THADA TIPARP TLR4 TMEM127 TNFAIP3 TNFRSF14 TNFRSF8 TNFSF11 TNFSF13B TOP1 TOP2A TOP3A TP53 TP53BP1 TP63 TP73 TPM3 TPMT TRAF2 TRAF7 TRPS1 TRRAP TSC1 TSC2 TSHR TSHZ2 TTF1 TUBA1A TUBB TUBD1 TUBE1 TUBG1 TYR TYRO3 U2AF1 UGT1A1 UPF1 UROD USP12 USP48 USP8 VEGFA VEGFB VEZF1 VHL VTCN1 WAS WEE1 WHR1 WNT10A WNT10B WNT7B WRN WT1 WWTR1 XIAP XPA XPC XPO1 XRCC1 XRCC2 XRCC3 YAP1 YES1 ZFHX3 ZNF148 ZNF217 ZNF521 ZNF703 ZNRF3 ZRSR2
